Paper: PMC11866116
Gene lists read by software from the paper's tables and supplementary files (Rummagene). Names were converted to human gene symbols, whatever the organism studied; row order is not kept.

Column: SC-016-D5SC00050E-s001.pdf-2-Entry
Genes (13): PSMD1 RPS13 RPS15 RPS16 RPS17 RPS18 RPS19 RPS20 RPS21 RPS23 RPS24 RPS25 RPS5

Column: SC-016-D5SC00050E-s001.pdf-4-Entry
Genes (14): PSMD1 RPS13 RPS15 RPS16 RPS17 RPS18 RPS19 RPS20 RPS21 RPS23 RPS24 RPS25 RPS26 RPS5

Column: SC-016-D5SC00050E-s001.pdf-7-S17
Genes (13): FAU HTR1E RPS18 RPS19 RPS20 RPS21 RPS23 RPS24 RPS25 RPS26 RPS27 RPS28 RPS29
